Paper: PMC9900323 (part 2 of 2)
Source: Rummagene, which extracts columns of genes from supplementary tables. Genes are given as human symbols even where the study used another organism, and not in the table's order.

Column: cd-22-0199_supp_table_2_suppst2.xlsx-Supp_Table_2_GSEA_Gene_sets-Unnamed_59
Caption: Supplementary Table 2 Gene sets for GSEA  Click here for additional data file
Genes (29): TRAF3IP3, LHFPL2, HIGD1A, CYBA, IL2RA, STX6, CYBRD1, BTBD2, TRIM33, CASP3, PTGFR, F3, SMC2, SNX33, F2RL1, GRTP1, INPP4B, CYTL1, TMSB10, CAPZA1, GK, PPP1R27, CLEC11A, FREM1, IGF2R, NR4A2, H1-0, SLC27A1, HLF

Column: cd-22-0199_supp_table_2_suppst2.xlsx-Supp_Table_2_GSEA_Gene_sets-Unnamed_60
Caption: Supplementary Table 2 Gene sets for GSEA  Click here for additional data file
Genes (27): PIWIL4, IRF7, MAPKAPK2, ITM2C, IL3, TLR4, PDGFB, SOCS2, PITPNA, CTTN, F3, DMTF1, PABPC1, LRPPRC, HMGA2, VSIR, TMSB4X, BCL2, NET1, PGAP4, UGT8, SMIM1, ALS2CL, TRIM29, INSIG1, UBE2D3, EPOR

Column: cd-22-0199_supp_table_2_suppst2.xlsx-Supp_Table_2_GSEA_Gene_sets-Unnamed_61
Caption: Supplementary Table 2 Gene sets for GSEA  Click here for additional data file
Genes (27): HSD3B7, CSGALNACT1, WWTR1, CCR1, HLF, ALDH2, TPGS2, H2AC6, IFITM1, IL3RA, GUSB, IPO11, TPSAB1, PELI1, ADGRG5, CLEC11A, VAV1, SYTL1, CSF2RA, NAMPT, NME8, HOXA10, FJX1, SLC35D3, MCEMP1, GALNT10, LRRFIP2

Column: cd-22-0199_supp_table_2_suppst2.xlsx-Supp_Table_2_GSEA_Gene_sets-Unnamed_62
Caption: Supplementary Table 2 Gene sets for GSEA  Click here for additional data file
Genes (27): DCUN1D4, TNFRSF12A, FOS, ISCU, TMEM170B, RNASE6, VAT1, TIMP3, UBXN10, HAGH, HLA-DMB, IL4, XIAP, ITSN2, H2BC12, MACIR, GYS2, CYBA, THEMIS2, TNFRSF14, TP53I11, PIM3, MID2, TUBB2A, ZNF835, ABCA2, SELENOP

Column: cd-22-0199_supp_table_2_suppst2.xlsx-Supp_Table_2_GSEA_Gene_sets-Unnamed_63
Caption: Supplementary Table 2 Gene sets for GSEA  Click here for additional data file
Genes (26): FCN1, PTPRE, JUN, IL4R, RAB44, CLIC2, BIN2, ZNF684, H2BC21, OASL, STRADB, C1QA, SKAP2, PPP1CB, RASSF3, RNASE6, HOXA3, TLE1, ST6GALNAC1, DGKD, SERPINB1, OXT, SIRAL2, CDA, MARCHF5, FOSB

Column: cd-22-0199_supp_table_2_suppst2.xlsx-Supp_Table_2_GSEA_Gene_sets-Unnamed_64
Caption: Supplementary Table 2 Gene sets for GSEA  Click here for additional data file
Genes (25): IL5, TSPAN9, PREX2, TOP1MT, PRTN3, CCDC69, HLA-DMA, METAP2, HOMER3, KAT6A, PDLIM2, TMEM14C, CR1, CDK2AP2, BBS5, C2, FXYD3, MEIS1, CEBPE, FOSL1, KIF18A, SERPINB3, F2RL3, EFHC1, HOXA6

Column: cd-22-0199_supp_table_2_suppst2.xlsx-Supp_Table_2_GSEA_Gene_sets-Unnamed_65
Caption: Supplementary Table 2 Gene sets for GSEA  Click here for additional data file
Genes (21): BST2, HLA-DMB, CD63, LTBP2, HOXA7, C2CD4A, METTL14, IL5RA, CX3CR1, HES6, MAP2K7, IL10RA, RUFY3, PCYT2, PRKCH, FOSL2, TSPOAP1, MS4A4A, KBTBD8, GJB5, TESPA1

Column: cd-22-0199_supp_table_2_suppst2.xlsx-Supp_Table_2_GSEA_Gene_sets-Unnamed_66
Caption: Supplementary Table 2 Gene sets for GSEA  Click here for additional data file
Genes (23): KDM2A, CD68, ITM2C, SLC2A5, ATP5F1B, C2CD4B, ELOVL6, HIPK1, UGCG, CD2, C9orf152, HOXA9, TENT5A, ADRA2A, SPTA1, MEX3B, HLA-DPA1, ASAP1, FUT4, ARL6IP5, IL6, TIMP2, PTPRC

Column: cd-22-0199_supp_table_2_suppst2.xlsx-Supp_Table_2_GSEA_Gene_sets-Unnamed_67
Caption: Supplementary Table 2 Gene sets for GSEA  Click here for additional data file
Genes (25): SLC35F6, FAM124B, MICAL2, IL6R, RANBP2, SCAMP5, NFKBIA, DLG4, G0S2, CLEC3B, MPIG6B, GPM6A, CERS6, INTS1, HLA-DPB1, KLF4, KIF17, GUCY1A1, IRF8, GAD1, REXO2, PRKAR1B, SLC39A9, CAMSAP2, RIPOR3

Column: cd-22-0199_supp_table_2_suppst2.xlsx-Supp_Table_2_GSEA_Gene_sets-Unnamed_68
Caption: Supplementary Table 2 Gene sets for GSEA  Click here for additional data file
Genes (26): CLEC12A, IL21R, DTNA, TPGS2, HMBS, HOXB3, IL7, GADD45A, DIPK2A, DST, CLCN5, RBM47, CD164, MYO1E, RILPL2, KMT2A, CYBA, C3, HLA-DQA1, NEDD4L, TP53INP1, F10, IDS, MINPP1, SLC15A2, HMOX1

Column: cd-22-0199_supp_table_2_suppst2.xlsx-Supp_Table_2_GSEA_Gene_sets-Unnamed_69
Caption: Supplementary Table 2 Gene sets for GSEA  Click here for additional data file
Genes (25): AZU1, ACTN1, HLA-DQB1, F2, ARHGAP6, GADD45B, GFI1B, PIM1, MPC1, RAB3IL1, MIPEP, C1orf198, DYNLT3, HOXB5, IL7R, IL12B, PLA2G6, KSR1, COLGALT2, ARHGAP27, TOR4A, DENND4A, GINS3, NCF1, RIPK2

Column: cd-22-0199_supp_table_2_suppst2.xlsx-Supp_Table_2_GSEA_Gene_sets-Unnamed_70
Caption: Supplementary Table 2 Gene sets for GSEA  Click here for additional data file
Genes (26): S100A4, RNF125, RPLP2, MRE11, LONP2, NRIP1, SSR1, HOXB6, CDC42EP4, ADA, UTP6, ZNF677, BRI3BP, TIMP1, PIK3CD, ACTN4, F3, TNFRSF1A, GCH1, SHCBP1, HLA-DRB4, SPTB, MROH6, IL9R, CA2, ZC3H11D

Column: cd-22-0199_supp_table_2_suppst2.xlsx-Supp_Table_2_GSEA_Gene_sets-Unnamed_71
Caption: Supplementary Table 2 Gene sets for GSEA  Click here for additional data file
Genes (25): HLF, CLEC5A, EZR, PSMA6, LPP, FKBP10, KLHL3, AGFG2, TXNL1, MT-ND3, SCN9A, TYMS, CDC42BPA, GEM, CAMP, GRN, HDHD3, TRABD, F5, MRPL35, CD40, HTR1F, MATN2, RSU1, ITGA1

Column: cd-22-0199_supp_table_2_suppst2.xlsx-Supp_Table_2_GSEA_Gene_sets-Unnamed_72
Caption: Supplementary Table 2 Gene sets for GSEA  Click here for additional data file
Genes (23): CD320, MYL12A, PTPRC, CAPN3, IL2RG, IL1B, THAP2, GFPT2, CEBPE, MSH3, CSF1R, MAFK, ITGA2, PCNX1, HLX, DNAJA4, F7, CANX, RGS10, USF2, SAMSN1, ITGB4, STEAP3

Column: cd-22-0199_supp_table_2_suppst2.xlsx-Supp_Table_2_GSEA_Gene_sets-Unnamed_73
Caption: Supplementary Table 2 Gene sets for GSEA  Click here for additional data file
Genes (25): DAD1, ABLIM3, SAT1, SERPINE2, RNF123, BCL11A, CSF1, NDRG1, MCTP1, TBC1D12, JCHAIN, ITGA2B, GPR183, IL18, F8, CAP1, SLC8B1, SIT1, S100A8, SPEF2, IDS, PRSS33, PTPRJ, MTHFD2, TST

Column: cd-22-0199_supp_table_2_suppst2.xlsx-Supp_Table_2_GSEA_Gene_sets-Unnamed_74
Caption: Supplementary Table 2 Gene sets for GSEA  Click here for additional data file
Genes (22): TYMP, IFI16, TPST1, CASP1, MX1, ITGA3, FYB1, HBEGF, GRK2, AFF1, ZNF165, MTMR2, SELENOK, PNPO, ATXN7L1, SMIM14, MECOM, PNMT, DPEP3, ITGA9, CDCA5, SMIM10

Column: cd-22-0199_supp_table_2_suppst2.xlsx-Supp_Table_2_GSEA_Gene_sets-Unnamed_75
Caption: Supplementary Table 2 Gene sets for GSEA  Click here for additional data file
Genes (25): CCNF, TRIM22, GLG1, CCL1, ALDH1A1, HES1, SIGLEC9, PABPC3, PRKCQ, E2F4, MEIS1, PHF6, MTPAP, RDH11, KCNAB2, SERTAD2, KRT18, SMPD3, SLC2A3, FCGR2C, SLC39A3, IL18R1, ITGA4, KLF6, LDB2

Column: cd-22-0199_supp_table_2_suppst2.xlsx-Supp_Table_2_GSEA_Gene_sets-Unnamed_76
Caption: Supplementary Table 2 Gene sets for GSEA  Click here for additional data file
Genes (23): TSPAN15, CRIP1, CCL13, ITGA5, FTH1, SMCHD1, MTREX, KCNJ9, ZNF267, TMEM242, RCL1, PABPC1L, IL1B, ADD2, GLRX, FCGR2A, KRT8, MLLT3, GDI2, KIF23, ATP8B4, ICAM1, SH3BP5

Column: cd-22-0199_supp_table_2_suppst2.xlsx-Supp_Table_2_GSEA_Gene_sets-Unnamed_77
Caption: Supplementary Table 2 Gene sets for GSEA  Click here for additional data file
Genes (24): CFL2, RASGRP2, CXCL8, RAB11B, RFX8, TPM1, PAM, LAPTM4B, UBE2J1, AKR1C1, ITGA6, CD9, SNX9, ARV1, CDKN2D, MREG, MELK, ANKRD11, CMBL, CCR2, MYCN, ICOSLG, ST6GALNAC1, CCL15

Column: cd-22-0199_supp_table_2_suppst2.xlsx-Supp_Table_2_GSEA_Gene_sets-Unnamed_78
Caption: Supplementary Table 2 Gene sets for GSEA  Click here for additional data file
Genes (22): MSI2, ZNF614, CCL16, NCBP1, ABCC5, ID2, GPI, TTLL12, VAMP5, ST14, CCNE2, INHBA, LYPLA2, ATP6V0A2, SLC25A21, ITGAM, RAB11FIP1, ICOSLG, B3GALNT2, BID, SOCS2, TUBA4A

Column: cd-22-0199_supp_table_2_suppst2.xlsx-Supp_Table_2_GSEA_Gene_sets-Unnamed_79
Caption: Supplementary Table 2 Gene sets for GSEA  Click here for additional data file
Genes (23): THBS1, JUN, KLKB1, NLRP3, GJA9, WEE1, TASP1, ITGB3, GSAP, IER2, ALCAM, POU2F2, KCTD5, NDC1, IDO1, SPP1, MSMO1, CCL17, SLC10A5, CA8, G0S2, SACK1D, P2RY13

Column: cd-22-0199_supp_table_2_suppst2.xlsx-Supp_Table_2_GSEA_Gene_sets-Unnamed_80
Caption: Supplementary Table 2 Gene sets for GSEA  Click here for additional data file
Genes (19): CYBB, EHD3, VIPR2, NEDD4, TRPC6, MT-ND6, SMIM1, KIAA0930, KIT, FLOT1, CCL18, MYO5C, HYOU1, SRGN, MECOM, NDC80, IER3, HNRNPAB, ARL4C

Column: cd-22-0199_supp_table_2_suppst2.xlsx-Supp_Table_2_GSEA_Gene_sets-Unnamed_81
Caption: Supplementary Table 2 Gene sets for GSEA  Click here for additional data file
Genes (21): CSF2RA, DHRS9, SLC22A15, MFAP2, PCSK6, CCL20, MYCBP2, CYBA, RAPGEF2, STAT1, CENPB, HBS1L, NET1, MIMS2, NPR3, LYST, H2AX, LIMCH1, IFI35, KITLG, IER5

Column: cd-22-0199_supp_table_2_suppst2.xlsx-Supp_Table_2_GSEA_Gene_sets-Unnamed_82
Caption: Supplementary Table 2 Gene sets for GSEA  Click here for additional data file
Genes (20): CCL22, PPOX, MAST3, CAVIN2, CARD11, NRIP1, BTBD6, LPXN, OGT, MGLL, FAM107B, NOMO1, GRTP1, IFIH1, GRIP1, DENND3, MAFF, TACC1, MME, DMTF1

Column: cd-22-0199_supp_table_2_suppst2.xlsx-Supp_Table_2_GSEA_Gene_sets-Unnamed_83
Caption: Supplementary Table 2 Gene sets for GSEA  Click here for additional data file
Genes (20): CXCL16, COBLL1, SPI1, CCL23, MYO1B, MS4A1, PABPC1, FECH, GUSB, MEF2C, IFIT2, TAMALIN, ODC1, SLC38A5, MT-ND6, OSER1, PKM, LOX, USP6, MSRB3

Column: cd-22-0199_supp_table_2_suppst2.xlsx-Supp_Table_2_GSEA_Gene_sets-Unnamed_84
Caption: Supplementary Table 2 Gene sets for GSEA  Click here for additional data file
Genes (19): P2RY1, IRAK3, SNTB1, CLU, TNFRSF9, STMN1, IFNGR2, PAM, SMPD3, CDYL, QPCT, ACHE, ITGB2, CCL24, MLLT3, PRAM1, SNX24, TFRC, TCF4

Column: cd-22-0199_supp_table_2_suppst2.xlsx-Supp_Table_2_GSEA_Gene_sets-Unnamed_85
Caption: Supplementary Table 2 Gene sets for GSEA  Click here for additional data file
Genes (20): FCN1, TFPI, CD81, ACP5, RUNX2, IL12B, TNFSF10, TNFSF13B, UROD, MPZL2, PTPRJ, AMHR2, THPO, PAICS, MBOAT2, CCL3, NUSAP1, MYCT1, FOXO1, NOTCH1

Column: cd-22-0199_supp_table_2_suppst2.xlsx-Supp_Table_2_GSEA_Gene_sets-Unnamed_86
Caption: Supplementary Table 2 Gene sets for GSEA  Click here for additional data file
Genes (21): NR4A2, ABCG1, CCL4, CHSY1, ITGB1, THEMIS2, NACA, CR1, TICRR, PALM2AKAP2, IL15RA, TNF, LOC105379561, CIB2, UBAC1, AFF2, SASH3, EIF4G3, MYO5C, ANXA3, PCNX1

Column: cd-22-0199_supp_table_2_suppst2.xlsx-Supp_Table_2_GSEA_Gene_sets-Unnamed_87
Caption: Supplementary Table 2 Gene sets for GSEA  Click here for additional data file
Genes (19): ZFP36L1, FAM53A, TNFRSF1B, MKI67, ARHGEF40, MZT2B, CCL4L1, BNIP3L, PDE10A, ST8SIA6, NAP1L3, PLA2G1B, FCGRT, PCLAF, IL18, GCAT, TLR2, TPO, PTPN9

Column: cd-22-0199_supp_table_2_suppst2.xlsx-Supp_Table_2_GSEA_Gene_sets-Unnamed_88
Caption: Supplementary Table 2 Gene sets for GSEA  Click here for additional data file
Genes (20): FLI1, SIRPA, CCL7, EPOR, C3AR1, CORO1C, GLYATL2, TWF2, IL1A, HPRT1, SATB2, TPM2, PCTP, NFAT5, NKAIN2, STK25, LRP6, PLSCR4, GRK2, ADGRG5

Column: cd-22-0199_supp_table_2_suppst2.xlsx-Supp_Table_2_GSEA_Gene_sets-Unnamed_89
Caption: Supplementary Table 2 Gene sets for GSEA  Click here for additional data file
Genes (19): PROS1, CCL8, ZYX, MIMS2, IL1B, MYCBP2, SC5D, PLP2, ADRA2A, TNFRSF25, PNISR, NR4A2, NKX2-3, PDLIM1, TSC22D1, SFMBT2, CD63, PLK4, IDI1

Column: cd-22-0199_supp_table_2_suppst2.xlsx-Supp_Table_2_GSEA_Gene_sets-Unnamed_90
Caption: Supplementary Table 2 Gene sets for GSEA  Click here for additional data file
Genes (18): PDP2, PDZD8, ITGB2, NPDC1, PNP, SYPL1, TSC22D3, GPR141, DKK1, NRIP1, ANKRD27, CD180, IL23A, IER2, CCR1, CD69, OAT, POLR3B

Column: cd-22-0199_supp_table_2_suppst2.xlsx-Supp_Table_2_GSEA_Gene_sets-Unnamed_91
Caption: Supplementary Table 2 Gene sets for GSEA  Click here for additional data file
Genes (19): TNFAIP6, SPAG5, S1PR1, CD68, APLP2, CHD3, M6PR, IL6, TMEM14C, ABCB1, TSPYL2, CCR10, NPM2, PPP1R16B, WAS, PEX5, SERPINB1, OPTN, BCAR3

Column: cd-22-0199_supp_table_2_suppst2.xlsx-Supp_Table_2_GSEA_Gene_sets-Unnamed_92
Caption: Supplementary Table 2 Gene sets for GSEA  Click here for additional data file
Genes (19): GGACT, CCT6A, RAP2B, CCR2, VCL, CLDN16, ANXA5, CLEC3B, CEP55, PHF6, PRKCH, TUBA4A, DDX17, IL6ST, HSPD1, NPR3, NETO2, PCDH9, SIPA1

Column: cd-22-0199_supp_table_2_suppst2.xlsx-Supp_Table_2_GSEA_Gene_sets-Unnamed_93
Caption: Supplementary Table 2 Gene sets for GSEA  Click here for additional data file
Genes (19): CFAP251, VIP, DENND3, LYAR, P2RY2, NAP1L3, PLIN2, KEL, PMCH, CTSC, USP36, PROM1, EFNB2, AFF3, CTSD, IL7R, NRIP1, CCR3, SULT1A1

Column: cd-22-0199_supp_table_2_suppst2.xlsx-Supp_Table_2_GSEA_Gene_sets-Unnamed_94
Caption: Supplementary Table 2 Gene sets for GSEA  Click here for additional data file
Genes (19): SPX, PLK4, CCR7, NYNRIN, PTPRC, PRICKLE1, INHBA, AKNA, CUEDC1, RPL28, CTSE, G6PD, PTK2, TASP1, CIMAP1B, HMBS, WDR45B, UGGT1, PPFIBP1

Column: cd-22-0199_supp_table_2_suppst2.xlsx-Supp_Table_2_GSEA_Gene_sets-Unnamed_95
Caption: Supplementary Table 2 Gene sets for GSEA  Click here for additional data file
Genes (19): RBM7, CTSG, AK6, ATG16L2, STOM, IGFBP2, SERPINB2, TBC1D8, SLC39A8, PMP22, ZFP36L2, PROM1, ACTN1, CCR8, PCBD1, PMM1, KIFC3, KANK1, IRF1

Column: cd-22-0199_supp_table_2_suppst2.xlsx-Supp_Table_2_GSEA_Gene_sets-Unnamed_96
Caption: Supplementary Table 2 Gene sets for GSEA  Click here for additional data file
Genes (19): POLA1, CORO1C, TMEM141, PCBD1, SLC25A15, IRF4, ELANE, EREG, IRS2, NAIP, PTGER4, CCRL2, ZNF331, RGS19, DHRS3, RBPMS, PCDH17, TREML1, CXCL3

Column: cd-22-0199_supp_table_2_suppst2.xlsx-Supp_Table_2_GSEA_Gene_sets-Unnamed_97
Caption: Supplementary Table 2 Gene sets for GSEA  Click here for additional data file
Genes (17): CTSB, SLC12A6, POLE2, PTGS2, RAB27B, PRAM1, ESPL1, PIK3CG, ZYX, CXCL6, GRN, CCT3, ACSS1, RCSD1, ZC2HC1A, PLOD2, JAG1

Column: cd-22-0199_supp_table_2_suppst2.xlsx-Supp_Table_2_GSEA_Gene_sets-Unnamed_98
Caption: Supplementary Table 2 Gene sets for GSEA  Click here for additional data file
Genes (16): CAST, FCGR1A, POMK, AXL, ACLY, LIN9, ALAS2, JUN, PLB1, RGCC, MAP4K1, CCT4, CXCL9, SLA2, ZBED6, PTPRC

Column: cd-22-0199_supp_table_2_suppst2.xlsx-Supp_Table_2_GSEA_Gene_sets-Unnamed_99
Caption: Supplementary Table 2 Gene sets for GSEA  Click here for additional data file
Genes (17): THAP4, ZBTB16, ARF1, SCT, PRKG2, PENK, CCT7, TBC1D2B, PRKAR2B, RABGAP1, CIMAP1B, GAPT, RIMKLB, PTEN, JUNB, SEC14L2, GRK2

Column: cd-22-0199_supp_table_2_suppst2.xlsx-Supp_Table_2_GSEA_Gene_sets-Unnamed_100
Caption: Supplementary Table 2 Gene sets for GSEA  Click here for additional data file
Genes (15): RPL39, PRKDC, MAEA, PROM1, CD101, MKI67, RLIM, KDM6B, CXCR4, RBPMS, EEF1A1, CAPN2, ENG, WFDC1, GSDMD

Column: cd-22-0199_supp_table_2_suppst2.xlsx-Supp_Table_2_GSEA_Gene_sets-Unnamed_101
Caption: Supplementary Table 2 Gene sets for GSEA  Click here for additional data file
Genes (17): RGS1, RREB1, ERP29, PSMD1, RACK1, HLA-DPA1, AIFM2, RNF125, DKK1, CXCL8, HS3ST1, SEMA4A, KLF10, MINPP1, RAB2A, CD109, ANGPT1

Column: cd-22-0199_supp_table_2_suppst2.xlsx-Supp_Table_2_GSEA_Gene_sets-Unnamed_102
Caption: Supplementary Table 2 Gene sets for GSEA  Click here for additional data file
Genes (16): PCCB, KLF2, FAM120A, IRF3, RFX7, RPL31, CD14, RACGAP1, CAPG, CALR, HPGDS, IL6ST, EHD4, TMBIM1, RASSF9, LST1

Column: cd-22-0199_supp_table_2_suppst2.xlsx-Supp_Table_2_GSEA_Gene_sets-Unnamed_103
Caption: Supplementary Table 2 Gene sets for GSEA  Click here for additional data file
Genes (16): CHST7, CD177, IGLL1, RPL28, CDC37, SCHIP1, ATP1B1, RBPMS, LYN, ID2, CD163, FHL2, RFC3, KLF4, CDKN2C, ABCB10

Column: cd-22-0199_supp_table_2_suppst2.xlsx-Supp_Table_2_GSEA_Gene_sets-Unnamed_104
Caption: Supplementary Table 2 Gene sets for GSEA  Click here for additional data file
Genes (17): RFX7, TLR4, ZXDB, SELL, ACY3, PPA2, CD1A, ROBO4, RAB27A, DFFB, KLF6, TSPAN16, RSL1D1, SASH3, HLA-A, NUP98, CD48

Column: cd-22-0199_supp_table_2_suppst2.xlsx-Supp_Table_2_GSEA_Gene_sets-Unnamed_105
Caption: Supplementary Table 2 Gene sets for GSEA  Click here for additional data file
Genes (17): PNMT, SH3BP5, DPH6, MRTFA, HEXA, GPR18, KLF9, TLR9, RHAG, DTD1, PSMA8, RPS8, RUNX2, RPL15, TRIM58, CD1B, PREX1

Column: cd-22-0199_supp_table_2_suppst2.xlsx-Supp_Table_2_GSEA_Gene_sets-Unnamed_106
Caption: Supplementary Table 2 Gene sets for GSEA  Click here for additional data file
Genes (17): ZNF503, NADK2, CD244, TOP1MT, RPL26, BUB1, SOD2, HYOU1, MPP1, PFN1, FGD2, SEL1L3, KYNU, HLA-G, RMDN1, EMP3, PDIK1L

Column: cd-22-0199_supp_table_2_suppst2.xlsx-Supp_Table_2_GSEA_Gene_sets-Unnamed_107
Caption: Supplementary Table 2 Gene sets for GSEA  Click here for additional data file
Genes (17): LAMB3, ATP13A3, RPS24, ITPKA, RRM1, NT5DC2, MAP1A, SLC17A9, PRSS57, GNPDA2, SLC10A4, TPM1, CUEDC1, SORL1, TNFAIP3, CD300A, CALR

Column: cd-22-0199_supp_table_2_suppst2.xlsx-Supp_Table_2_GSEA_Gene_sets-Unnamed_108
Caption: Supplementary Table 2 Gene sets for GSEA  Click here for additional data file
Genes (15): RPS9, TYK2, CD300C, PRKACB, LDLR, KIF15, SLC8A1, CXADR, RYR3, RAB10, GIMAP8, MAP2K1, SPINK2, SLC25A36, BBS2

Column: cd-22-0199_supp_table_2_suppst2.xlsx-Supp_Table_2_GSEA_Gene_sets-Unnamed_109
Caption: Supplementary Table 2 Gene sets for GSEA  Click here for additional data file
Genes (14): ZNF23, RSL1D1, SPTBN1, RAB1B, LIF, SART3, TP53I11, SMARCA1, SIRPB2, MFSD2B, E2F7, TAGLN2, RETN, CD300E

Column: cd-22-0199_supp_table_2_suppst2.xlsx-Supp_Table_2_GSEA_Gene_sets-Unnamed_110
Caption: Supplementary Table 2 Gene sets for GSEA  Click here for additional data file
Genes (14): CST3, CD300LF, LITAF, ZBTB41, EXO1, SCD, CYBA, FCGR2A, STAT4, NFAM1, SMARCA2, ALKAL2, GDF15, SAMD13

Column: cd-22-0199_supp_table_2_suppst2.xlsx-Supp_Table_2_GSEA_Gene_sets-Unnamed_111
Caption: Supplementary Table 2 Gene sets for GSEA  Click here for additional data file
Genes (13): COBL, CDR2, GAPDH, SLC1A6, CXCR4, ZC3H12C, CAT, MAFF, SVIL, CD33, SOCS2, HK1, SLC27A2

Column: cd-22-0199_supp_table_2_suppst2.xlsx-Supp_Table_2_GSEA_Gene_sets-Unnamed_112
Caption: Supplementary Table 2 Gene sets for GSEA  Click here for additional data file
Genes (13): LY9, FAM169A, CD36, TCEAL2, SLC8A3, SLF1, MAP2K3, SPINK2, ARHGAP1, FBXO7, S1PR1, KLF2, FBLN1

Column: cd-22-0199_supp_table_2_suppst2.xlsx-Supp_Table_2_GSEA_Gene_sets-Unnamed_113
Caption: Supplementary Table 2 Gene sets for GSEA  Click here for additional data file
Genes (13): LCP1, ANXA11, SPOCK3, MAP3K8, SPTBN1, ACVR2A, SMC1A, ZNF331, TRAPPC6B, KLHDC7B, SIGLEC11, CD38, TCF4

Column: cd-22-0199_supp_table_2_suppst2.xlsx-Supp_Table_2_GSEA_Gene_sets-Unnamed_114
Caption: Supplementary Table 2 Gene sets for GSEA  Click here for additional data file
Genes (13): CD40, WDFY4, SORD, HTR1F, CDCA4, TCF7L2, GCLC, HNMT, CAMK1D, CCL4L1, MARCKS, ST3GAL6, SULT1C4

Column: cd-22-0199_supp_table_2_suppst2.xlsx-Supp_Table_2_GSEA_Gene_sets-Unnamed_115
Caption: Supplementary Table 2 Gene sets for GSEA  Click here for additional data file
Genes (12): SPTA1, ST6GALNAC4, ETS2, CENPM, TWF2, SYPL1, MCL1, TFPI, M6PR, TCEAL9, CD40LG, CACNA2D3

Column: cd-22-0199_supp_table_2_suppst2.xlsx-Supp_Table_2_GSEA_Gene_sets-Unnamed_116
Caption: Supplementary Table 2 Gene sets for GSEA  Click here for additional data file
Genes (12): TCF12, MSC, TGFB1I1, ANXA2, AK4, RRM2B, SSX2IP, TAF1D, CD44, CAB39, MMP9, ZNF45

Column: cd-22-0199_supp_table_2_suppst2.xlsx-Supp_Table_2_GSEA_Gene_sets-Unnamed_117
Caption: Supplementary Table 2 Gene sets for GSEA  Click here for additional data file
Genes (12): DOCK2, S100A10, MXD1, ADRB2, TAOK3, TM4SF1, RUNX2, CSF3R, STAM, TFPI, CD47, STOM

Column: cd-22-0199_supp_table_2_suppst2.xlsx-Supp_Table_2_GSEA_Gene_sets-Unnamed_118
Caption: Supplementary Table 2 Gene sets for GSEA  Click here for additional data file
Genes (12): ARPC3, BST2, KLF6, MYC, TMEM107, TAL1, TET1, LRRC8C, CD48, TNFSF10, TCEAL2, STEAP3

Column: cd-22-0199_supp_table_2_suppst2.xlsx-Supp_Table_2_GSEA_Gene_sets-Unnamed_119
Caption: Supplementary Table 2 Gene sets for GSEA  Click here for additional data file
Genes (12): TIGAR, TNFSF4, CD109, CEP97, NAMPT, ARPC4, SLC17A9, TCEAL4, TMEM200A, CD200R1, SUPT16H, CD52

Column: cd-22-0199_supp_table_2_suppst2.xlsx-Supp_Table_2_GSEA_Gene_sets-Unnamed_120
Caption: Supplementary Table 2 Gene sets for GSEA  Click here for additional data file
Genes (11): CCR2, TMEM38B, RGCC, CD53, DYNLT5, TAL1, LIN7C, SLC6A9, TPBG, NFAT5, ACP2

Column: cd-22-0199_supp_table_2_suppst2.xlsx-Supp_Table_2_GSEA_Gene_sets-Unnamed_121
Caption: Supplementary Table 2 Gene sets for GSEA  Click here for additional data file
Genes (10): CD68, CYP2J2, TFRC, TRA2A, AK2, ZNF106, CEP70, TPT1, NFE2L2, TLCD5

Column: cd-22-0199_supp_table_2_suppst2.xlsx-Supp_Table_2_GSEA_Gene_sets-Unnamed_122
Caption: Supplementary Table 2 Gene sets for GSEA  Click here for additional data file
Genes (11): MME, WDR91, TMEM163, TIPIN, UBE2V2, B3GNT7, MBNL2, TRA2B, CD69, NFIL3, DBI

Column: cd-22-0199_supp_table_2_suppst2.xlsx-Supp_Table_2_GSEA_Gene_sets-Unnamed_123
Caption: Supplementary Table 2 Gene sets for GSEA  Click here for additional data file
Genes (10): PIK3AP1, TANC1, TRIM22, TM9SF3, AOAH, CD74, NFKB1, GAS7, YES1, LSP1

Column: cd-22-0199_supp_table_2_suppst2.xlsx-Supp_Table_2_GSEA_Gene_sets-Unnamed_124
Caption: Supplementary Table 2 Gene sets for GSEA  Click here for additional data file
Genes (11): TMEM97, NFKB2, IGSF6, NKG7, FGFR1OP2, ZBTB4, ZDHHC17, CD80, C3AR1, TSPAN31, UCHL1

Column: cd-22-0199_supp_table_2_suppst2.xlsx-Supp_Table_2_GSEA_Gene_sets-Unnamed_125
Caption: Supplementary Table 2 Gene sets for GSEA  Click here for additional data file
Genes (10): ZDHHC21, TMOD3, DEFA3, CD82, AIF1, NFKBIA, TBK1, TREM1, TSPAN6, E2F2

Column: cd-22-0199_supp_table_2_suppst2.xlsx-Supp_Table_2_GSEA_Gene_sets-Unnamed_126
Caption: Supplementary Table 2 Gene sets for GSEA  Click here for additional data file
Genes (10): ZBTB8A, CD84, NFKBIE, TNIK, VAT1, ZEB1, MBD2, VCAN, FGR, VNN1

Column: cd-22-0199_supp_table_2_suppst2.xlsx-Supp_Table_2_GSEA_Gene_sets-Unnamed_127
Caption: Supplementary Table 2 Gene sets for GSEA  Click here for additional data file
Genes (9): CSGALNACT1, TPM1, NINJ1, CDK9, ZNF165, MTMR1, SLC11A1, CD86, ZBTB10

Column: cd-22-0199_supp_table_2_suppst2.xlsx-Supp_Table_2_GSEA_Gene_sets-Unnamed_128
Caption: Supplementary Table 2 Gene sets for GSEA  Click here for additional data file
Genes (8): NR4A1, PRKCB, ZNF521, CEL, TPR, CD9, IDH3A, PTGIR

Column: cd-22-0199_supp_table_2_suppst2.xlsx-Supp_Table_2_GSEA_Gene_sets-Unnamed_130
Caption: Supplementary Table 2 Gene sets for GSEA  Click here for additional data file
Genes (7): CDA, TRIT1, CCR3, ENC1, TLR10, NR4A3, TYMP

Column: cd-22-0199_supp_table_2_suppst2.xlsx-Supp_Table_2_GSEA_Gene_sets-Unnamed_131
Caption: Supplementary Table 2 Gene sets for GSEA  Click here for additional data file
Genes (7): CDH4, TXNRD1, CCR5, TPI1, OLR1, HLA-DMB, P2RY14

Column: cd-22-0199_supp_table_2_suppst2.xlsx-Supp_Table_2_GSEA_Gene_sets-Unnamed_133
Caption: Supplementary Table 2 Gene sets for GSEA  Click here for additional data file
Genes (7): PDE4B, MS4A3, LRP1, UMPS, CDK5R1, MCOLN2, TRPV6

Column: cd-22-0199_supp_table_2_suppst2.xlsx-Supp_Table_2_GSEA_Gene_sets-Unnamed_134
Caption: Supplementary Table 2 Gene sets for GSEA  Click here for additional data file
Genes (7): PDLIM5, PRTN3, WASF1, GPR183, CDK9, APEX1, HMGN2

Column: cd-22-0199_supp_table_2_suppst2.xlsx-Supp_Table_2_GSEA_Gene_sets-Unnamed_136
Caption: Supplementary Table 2 Gene sets for GSEA  Click here for additional data file
Genes (6): CTSG, CDKN2D, CCR7, PFKFB3, XK, CCL3

Column: cd-22-0199_supp_table_2_suppst2.xlsx-Supp_Table_2_GSEA_Gene_sets-Unnamed_137
Caption: Supplementary Table 2 Gene sets for GSEA  Click here for additional data file
Genes (6): PHLDA1, ZNF225, CXCL3, CCL1, CD68, CDS2

Column: cd-22-0199_supp_table_2_suppst2.xlsx-Supp_Table_2_GSEA_Gene_sets-Unnamed_138
Caption: Supplementary Table 2 Gene sets for GSEA  Click here for additional data file
Genes (6): CCL4, PHLDA2, CEL, CEP112, ZWINT, CXCL2

Column: cd-22-0199_supp_table_7_suppst7.xlsx-Suppl_Table_7_NGS-Unnamed_4
Caption: Supplementary Table 7 NGS Panel  Click here for additional data file
Genes (15): TP53, PPM1D, MPL, KRAS, DNMT3A, JAK2, SRSF2, ASXL1, IDH2, CALR, GNB1, CBL, U2AF1, TET2, SF3B1

Column: cd-22-0199_supp_table_1_suppst1.xls-Supp_Table_1_DE_genes_clusters-Unnamed_3
Caption: Supplementary Table 1 VEGFAC Top Differentially Expressed Genes by Cluster  Click here for additional data file
Genes (325): HOXA9, LRRN3, LGALSL, ITGA11, KIF4A, CEBPE, HJURP, CPA3, GLIPR1, SYT1, NEK2, COL9A3, KIF20A, ITGB3, CCDC102B, HBE1, RUMY4, FLT1, TWIST1, ANGPT1, KRT77, CHRM2, CTTN, IGF2, SLC25A37, PRRX2, EPX, GP9, GBP2, S100A1, ADGRG3, CD93, ATP1B2, MSMO1, NDC80, CD34, DLK1, TFAP2A, CTNNA2, GIMAP4, APOC2, HAND1, DLGAP5, CD24, CELF2, PIMREG, GPR84, STAB1, MS4A7, NUF2, C1QC, HAPLN1, C1orf116, DLL4, PRG2, ARHGEF15, HSH2D, LOX, CD86, HBA1, KRT1, MDK, TMOD1, FREM2, ID1, EDNRA, SPHK1, HEMGN, SH3YL1, PRSS57, CNTNAP2, FLT4, CENPE, PRRX1, NREP, HBZ, DEPDC1, RETN, KIFC1, SLC4A1, S100A12, LPL, MASP1, ECSCR, PF4, TUBB6, CYTL1, CREBRF, CDC25C, RSPO3, UBE2C, HVCN1, RHEX, NTS, NPW, IL33R, SOX4, RNASE1, FOXD1, CD14, HOXD11, CDC42SE1, GP1BA, OSM, IGDCC3, DLX1, CLEC7A, SRGN, PAPPA, FOXH1, ARHGEF39, LIF, HPSE, IQGAP3, PLEKHA5, CTNNBL1, BATF, COLEC11, HPGD, CLC, CR1, CLEC14A, NR0B1, HLA-DRA, CMBL, CA1, FST, GNG8, TNFSF10, CEBPA, PITX2, CPE, CLDN5, OTULINL, PMEL, THBS1, CEMIP2, MKI67, FCN3, CLEC5A, RAB44, ADAM12, CDX2, SST, HMGA2, BCL6B, DHRS9, PKIG, STMN2, CRABP2, PTPRB, SLC18A2, WFDC2, TAFA2, SLC40A1, TRIM6, MS4A3, FBN1, IL1RN, CA2, CDCA2, COL1A2, MCEMP1, ENG, CDH5, S100A9, MYB, LRRC75A, ID3, GPX3, P2RY14, KIF18B, HBM, ATP2B1, PMP22, ABHD2, SLCO3A1, PIF1, ITGA6, TM4SF18, HOXC6, TET2, HBD, FPR1, CXADR, IGSF1, LUM, HDAC7, BUB1B, SLC2A1, C1QA, SFRP2, CRYM, CLN8, DIPK2B, GPR4, MSX2, ADCYAP1, GAD1, KIF14, PDZK1IP1, SULF1, ESAM, SHROOM3, CYTIP, GJA4, MAP3K1, COL1A1, CALD1, ADRA2A, MXRA8, GP6, IL5RA, BGN, IL40, S100B, SALL1, XK, H2AC6, HOXC8, ADAM8, DOK4, ALAS2, CITED4, HOXC9, KLF9, SIGLEC6, ECM1, BHMT, TOP2A, SGO2, CPM, SOD3, KIF23, HBA2, GTSE1, PLK1, MMRN1, TMEM229A, SACK1A, ROBO4, MT2A, PRG3, HMBS, PLAT, GP1BB, CCDC68, TNR, DLX2, MXD3, ZNF273, PAX8, ICAM2, UBASH3B, C1orf56, TFPI2, SELL, ITGAV, ESPN, CDC20, AURKB, RASL10A, PPBP, CDCA8, C1orf21, PLP1, KIF2C, ADGRF5, FPR2, NR2F1, RCN3, HPGDS, TENT5A, GLI3, MYCT1, S100A8, BAMBI, ABCC3, PIK3CB, KIT, SMIM5, HOXA10, SRPX2, STXBP5, PALMD, EPCAM, COL2A1, PDLIM3, WNT5B, MEIS2, SELP, SCUBE3, CLEC1B, CMTM5, PF4V1, TPSB2, ATF5, SPRY1, IGFBP6, NOSTRIN, ITPR2, GJA1, SOX17, ASPM, MNDA, TPM1, CPED1, DDR2, AURKA, ALKAL2, PKLR, CENPA, FCN1, ALDH1A1, TGFB2, ESM1, ROBO2, FREM1, SDK2, APCDD1, TET1, TREML1, GDF15, HOXB3, TMEM40
